Source: Rummagene, which extracts columns of genes from supplementary tables. Genes are given as human symbols even where the study used another organism, and not in the table's order.

Genes (10): HDAC2, MTA1, NPM1, NUCLEOLIN, RBBP4, RBBP7, RUVBL1, RUVBL2, TLE1, TLE3
Column: v1.xml-Table_1-Gene_name

Paper: PMC4042526
